Paper: PMC10816255
Gene lists read by software from the paper's tables and supplementary files (Rummagene). Names were converted to human gene symbols, whatever the organism studied; row order is not kept.

Column: ijms-25-01183.nxml-Table_7-Human
Genes (22): FAM120A GPT2 GDI2 UGT1A1 STIP1 MTTP PSMC2 IQGAP2 HSDL2 PSMD1 XYLB SCFD1 NUDT12 ADK YWHAB CMAS PGRMC2 SEC24D NAXE FGA HSPA4 DDX3Y
